Gene lists read by software from the paper's tables and supplementary files (Rummagene). Names were converted to human gene symbols, whatever the organism studied; row order is not kept.

Genes (11): ACAN, ALPL, BCL2, COL2A1, COMP, GAPDH, IL1B, MMP13, PRG4, SOX9, TBP
Column: fbioe-08-603598.nxml--Gene
Caption: (TBP). Sequences of primers used for real-time PCR in this study are listed in **Table 1**  Primer sequences for qPCRACANBCL2COMPCOL2A1SOX9PRG4COLXALPLIL1BMMP13TBPGAPDH

Paper: PMC7793861
